Paper: PMC10787471
Gene lists read by software from the paper's tables and supplementary files (Rummagene). Names were converted to human gene symbols, whatever the organism studied; row order is not kept.

Column: 13018_2023_4384_MOESM1_ESM.xlsx-Sheet1-Table_1_Gene_lists_for_analysis
Caption: We first merged the synovial tissue microarray datasets, GSE55235 (**1**)  Additional file 1. Table 1. Gene lists for analysis
Genes (62): ACSS1, ACSS2, ADH1A, ADH1B, ADH1C, ADH4, ADH5, ADH6, ADH7, AKR1A1, ALDH1A3, ALDH1B1, ALDH2, ALDH3A1, ALDH3A2, ALDH3B1, ALDH3B2, ALDH7A1, ALDH9A1, ALDOA, ALDOB, ALDOC, BPGM, DLAT, DLD, ENO1, ENO2, ENO3, FBP1, FBP2, G6PC1, G6PC2, GALM, GAPDH, GCK, GPI, HK1, HK2, HK3, LDHA, LDHAL6A, LDHAL6B, LDHB, LDHC, PCK1, PCK2, PDHA1, PDHA2, PDHB, PFKL, PFKM, PFKP, PGAM1, PGAM2, PGAM4, PGK1, PGK2, PGM1, PGM2, PKLR, PKM, TPI1

Column: 13018_2023_4384_MOESM1_ESM.xlsx-Sheet1-Unnamed_1
Caption: We first merged the synovial tissue microarray datasets, GSE55235 (**1**)  Additional file 1. Table 1. Gene lists for analysis
Genes (12): ALDOA, ENO1, GAPDH, GPI, HK1, LDHA, PFKM, PGAM2, PGK1, PKM, SLC2A1, TPI1

Column: 13018_2023_4384_MOESM1_ESM.xlsx-Sheet1-Unnamed_2
Caption: We first merged the synovial tissue microarray datasets, GSE55235 (**1**)  Additional file 1. Table 1. Gene lists for analysis
Genes (72): AAAS, ADPGK, ALDOA, ALDOB, ALDOC, BPGM, ENO1, ENO2, ENO3, GAPDH, GAPDHS, GCK, GCKR, GNPDA1, GNPDA2, GPI, HK1, HK2, HK3, NDC1, NUP107, NUP133, NUP153, NUP155, NUP160, NUP188, NUP205, NUP210, NUP214, NUP35, NUP37, NUP42, NUP43, NUP50, NUP54, NUP58, NUP62, NUP85, NUP88, NUP93, NUP98, PFKFB1, PFKFB2, PFKFB3, PFKFB4, PFKL, PFKM, PFKP, PGAM1, PGAM2, PGK1, PGK2, PGM2L1, PGP, PKLR, PKM, POM121, POM121C, PPP2CA, PPP2CB, PPP2R1A, PPP2R1B, PPP2R5D, PRKACA, PRKACB, PRKACG, RAE1, RANBP2, SEC13, SEH1L, TPI1, TPR

Column: 13018_2023_4384_MOESM1_ESM.xlsx-Sheet1-Unnamed_3
Caption: We first merged the synovial tissue microarray datasets, GSE55235 (**1**)  Additional file 1. Table 1. Gene lists for analysis
Genes (45): ALDOA, ALDOB, ALDOC, DLAT, DLD, ENO1, ENO2, ENO3, FBP1, FBP2, G6PC1, GAPDH, GCK, GOT1, GOT2, GPI, HK1, HK2, HK3, LDHA, LDHAL6B, LDHB, LDHC, MDH1, MDH2, MPC1, MPC2, PC, PCK1, PDHA1, PFKL, PFKM, PFKP, PGAM1, PGAM2, PGK1, PGK2, PKLR, PKM, SLC2A1, SLC2A2, SLC2A3, SLC2A4, SLC2A5, TPI1

Column: 13018_2023_4384_MOESM1_ESM.xlsx-Sheet1-Unnamed_4
Caption: We first merged the synovial tissue microarray datasets, GSE55235 (**1**)  Additional file 1. Table 1. Gene lists for analysis
Genes (8): ACTN3, DNAJC15, MLXIPL, PDE12, PPIF, RHOA, SNCA, TNF

Column: 13018_2023_4384_MOESM1_ESM.xlsx-Sheet1-Unnamed_5
Caption: We first merged the synovial tissue microarray datasets, GSE55235 (**1**)  Additional file 1. Table 1. Gene lists for analysis
Genes (143): ABCD1, ACTN3, AFG1L, AK4, ANTKMT, ATP5F1A, ATP5F1B, ATP5F1C, ATP5F1D, ATP5F1E, ATP5ME, ATP5MF, ATP5MG, ATP5PB, ATP5PD, ATP5PF, ATP5PO, ATP7A, ATPSCKMT, BID, C2orf69, CCNB1, CDK1, CHCHD10, CHCHD2, COA6, COQ9, COX15, COX4I1, COX4I2, COX5A, COX5B, COX6A1, COX6A2, COX6B1, COX6B2, COX6C, COX7A1, COX7A2, COX7A2L, COX7B, COX7B2, COX7C, COX8A, COX8C, COXFA4, CYC1, CYCS, DGUOK, DLD, DNAJC15, DNAJC30, FXN, GHITM, ISCU, MLXIPL, MSH2, MT-ATP6, MT-ATP8, MT-CO1, MT-CO2, MT-CO3, MT-CYB, MT-ND1, MT-ND2, MT-ND3, MT-ND4, MT-ND4L, MT-ND5, MT-ND6, NDUFA1, NDUFA10, NDUFA11, NDUFA12, NDUFA13, NDUFA2, NDUFA3, NDUFA5, NDUFA6, NDUFA7, NDUFA8, NDUFA9, NDUFAB1, NDUFAF1, NDUFB1, NDUFB10, NDUFB11, NDUFB2, NDUFB3, NDUFB4, NDUFB5, NDUFB6, NDUFB7, NDUFB8, NDUFB9, NDUFC1, NDUFC2, NDUFC2-KCTD14, NDUFS1, NDUFS2, NDUFS3, NDUFS4, NDUFS5, NDUFS6, NDUFS7, NDUFS8, NDUFV1, NDUFV2, NDUFV3, NIPSNAP2, NUPR1, PARK7, PDE12, PINK1, PPIF, RHOA, SDHA, SDHAF2, SDHB, SDHC, SDHD, SHMT2, SLC25A23, SLC25A33, SLC25A51, SNCA, STOML2, TAFAZZIN, TEFM, TMEM135, TNF, UQCC2, UQCC3, UQCR10, UQCR11, UQCRB, UQCRC1, UQCRC2, UQCRFS1, UQCRH, UQCRHL, UQCRQ, VCP

Column: 13018_2023_4384_MOESM1_ESM.xlsx-Sheet1-Unnamed_6
Caption: We first merged the synovial tissue microarray datasets, GSE55235 (**1**)  Additional file 1. Table 1. Gene lists for analysis
Genes (22): ABCD1, ACTN3, AK4, ATP7A, COX7A1, COX7A2, COX7A2L, DNAJC15, MLXIPL, NUPR1, PDE12, PINK1, PPIF, RHOA, SHMT2, SLC25A23, SLC25A33, SNCA, TMEM135, TNF, UQCC2, VCP

Column: 13018_2023_4384_MOESM1_ESM.xlsx-Sheet1-Unnamed_7
Caption: We first merged the synovial tissue microarray datasets, GSE55235 (**1**)  Additional file 1. Table 1. Gene lists for analysis
Genes (200): ABCB7, ACAA1, ACAA2, ACADM, ACADSB, ACADVL, ACAT1, ACO2, AFG3L2, AIFM1, ALAS1, ALDH6A1, ATP1B1, ATP5F1A, ATP5F1B, ATP5F1C, ATP5F1D, ATP5F1E, ATP5MC1, ATP5MC2, ATP5MC3, ATP5ME, ATP5MF, ATP5MG, ATP5PB, ATP5PD, ATP5PF, ATP5PO, ATP6AP1, ATP6V0B, ATP6V0C, ATP6V0E1, ATP6V1C1, ATP6V1D, ATP6V1E1, ATP6V1F, ATP6V1G1, ATP6V1H, BAX, BCKDHA, BDH2, CASP7, COX10, COX11, COX15, COX17, COX4I1, COX5A, COX5B, COX6A1, COX6B1, COX6C, COX7A2, COX7A2L, COX7B, COX7C, COX8A, COXFA4, CPT1A, CS, CYB5A, CYB5R3, CYC1, CYCS, DECR1, DLAT, DLD, DLST, ECH1, ECHS1, ECI1, ETFA, ETFB, ETFDH, FDX1, FH, FXN, GLUD1, GOT2, GPI, GPX4, GRPEL1, HADHA, HADHB, HCCS, HSD17B10, HSPA9, HTRA2, IDH1, IDH2, IDH3A, IDH3B, IDH3G, IMMT, ISCA1, ISCU, LDHA, LDHB, LRPPRC, MAOB, MDH1, MDH2, MFN2, MGST3, MPC1, MRPL11, MRPL15, MRPL34, MRPL35, MRPS11, MRPS12, MRPS15, MRPS22, MRPS30, MTRF1, MTRR, MTX2, NDUFA1, NDUFA2, NDUFA3, NDUFA5, NDUFA6, NDUFA7, NDUFA8, NDUFA9, NDUFAB1, NDUFB1, NDUFB2, NDUFB3, NDUFB4, NDUFB5, NDUFB6, NDUFB7, NDUFB8, NDUFC1, NDUFC2, NDUFS1, NDUFS2, NDUFS3, NDUFS4, NDUFS6, NDUFS7, NDUFS8, NDUFV1, NDUFV2, NNT, NQO2, OAT, OGDH, OPA1, OXA1L, PDHA1, PDHB, PDHX, PDK4, PDP1, PHB2, PHYH, PMPCA, POLR2F, POR, PRDX3, RETSAT, RHOT1, RHOT2, SDHA, SDHB, SDHC, SDHD, SLC25A11, SLC25A12, SLC25A20, SLC25A3, SLC25A4, SLC25A5, SLC25A6, SUCLA2, SUCLG1, SUPV3L1, SURF1, TCIRG1, TIMM10, TIMM13, TIMM17A, TIMM50, TIMM8B, TIMM9, TOMM22, TOMM70, UQCR10, UQCR11, UQCRB, UQCRC1, UQCRC2, UQCRFS1, UQCRH, UQCRQ, VDAC1, VDAC2, VDAC3

Column: 13018_2023_4384_MOESM1_ESM.xlsx-Sheet1-Unnamed_8
Caption: We first merged the synovial tissue microarray datasets, GSE55235 (**1**)  Additional file 1. Table 1. Gene lists for analysis
Genes (129): ATP12A, ATP4A, ATP4B, ATP5F1A, ATP5F1B, ATP5F1C, ATP5F1D, ATP5F1E, ATP5MC1, ATP5MC2, ATP5MC3, ATP5ME, ATP5MF, ATP5MG, ATP5PB, ATP5PD, ATP5PF, ATP5PO, ATP6AP1, ATP6V0A1, ATP6V0A2, ATP6V0A4, ATP6V0B, ATP6V0C, ATP6V0D1, ATP6V0D2, ATP6V0E1, ATP6V0E2, ATP6V1A, ATP6V1B1, ATP6V1B2, ATP6V1C1, ATP6V1C2, ATP6V1D, ATP6V1E1, ATP6V1E2, ATP6V1F, ATP6V1G1, ATP6V1G2, ATP6V1G3, ATP6V1H, COX10, COX11, COX15, COX17, COX4I1, COX4I2, COX5A, COX5B, COX6A1, COX6A2, COX6B1, COX6B2, COX6C, COX7A1, COX7A2, COX7A2L, COX7B, COX7B2, COX7C, COX8A, COX8C, COXFA4, COXFA4L2, CYC1, LHPP, MT-ATP6, MT-ATP8, MT-CO1, MT-CO2, MT-CO3, MT-CYB, MT-ND1, MT-ND2, MT-ND3, MT-ND4, MT-ND4L, MT-ND5, MT-ND6, NDUFA1, NDUFA10, NDUFA11, NDUFA2, NDUFA3, NDUFA5, NDUFA6, NDUFA7, NDUFA8, NDUFA9, NDUFAB1, NDUFB1, NDUFB10, NDUFB2, NDUFB3, NDUFB4, NDUFB5, NDUFB6, NDUFB7, NDUFB8, NDUFB9, NDUFC1, NDUFC2, NDUFS1, NDUFS2, NDUFS3, NDUFS4, NDUFS5, NDUFS6, NDUFS7, NDUFS8, NDUFV1, NDUFV2, NDUFV3, PPA1, PPA2, SDHA, SDHB, SDHC, SDHD, TCIRG1, UQCR10, UQCR11, UQCRB, UQCRC1, UQCRC2, UQCRFS1, UQCRH, UQCRHL, UQCRQ

Column: 13018_2023_4384_MOESM1_ESM.xlsx-Sheet1-Unnamed_9
Caption: We first merged the synovial tissue microarray datasets, GSE55235 (**1**)  Additional file 1. Table 1. Gene lists for analysis
Genes (60): ATP5F1A, ATP5F1B, ATP5F1D, ATP5F1E, ATP5MC1, ATP5MC2, ATP5MC3, ATP5ME, ATP5MF, ATP5MG, ATP5PB, ATP5PD, ATP5PF, ATP5PO, ATP6AP1, ATP6AP2, COXFA4, COXFA4L2, DMAC2L, GZMB, MT-ATP6, MT-ND1, MT-ND2, MT-ND3, MT-ND4, MT-ND4L, MT-ND5, MT-ND6, NDUFA10, NDUFA11, NDUFA2, NDUFA3, NDUFA5, NDUFA6, NDUFA7, NDUFA8, NDUFA9, NDUFAB1, NDUFB1, NDUFB10, NDUFB2, NDUFB4, NDUFB5, NDUFB6, NDUFB7, NDUFB8, NDUFB9, NDUFC1, NDUFC2, NDUFS1, NDUFS2, NDUFS3, NDUFS4, NDUFS5, NDUFS6, NDUFS7, NDUFS8, NDUFV1, NDUFV2, NDUFV3

Column: 13018_2023_4384_MOESM1_ESM.xlsx-Sheet1-Unnamed_10
Caption: We first merged the synovial tissue microarray datasets, GSE55235 (**1**)  Additional file 1. Table 1. Gene lists for analysis
Genes (13): AGXT, CBS, CDO1, CSAD, CTH, GCLC, GCLM, GGT1, LOC102724560, MPST, MTHFD1, SLC7A11, TST

Column: 13018_2023_4384_MOESM1_ESM.xlsx-Sheet1-Unnamed_11
Caption: We first merged the synovial tissue microarray datasets, GSE55235 (**1**)  Additional file 1. Table 1. Gene lists for analysis
Genes (13): ABCB7, BHMT, CTNNB1, PDK1, PDK2, PDK3, PDK4, PXYLP1, SLC7A11, SNCA, SP1, TCF7L2, TM9SF2

Column: 13018_2023_4384_MOESM1_ESM.xlsx-Sheet1-Unnamed_12
Caption: We first merged the synovial tissue microarray datasets, GSE55235 (**1**)  Additional file 1. Table 1. Gene lists for analysis
Genes (20): ADGRL4, AKIRIN1, C12orf75, C9orf72, CCNC, CCT5, CPM, HOXA2, MSH3, NCKAP1, POU4F1, RABL3, RPN1, SCGB3A2, SKA1, SLC3A2, SLC7A11, WDR44, ZCCHC14, ZNF484

Column: 13018_2023_4384_MOESM1_ESM.xlsx-Sheet1-Unnamed_13
Caption: We first merged the synovial tissue microarray datasets, GSE55235 (**1**)  Additional file 1. Table 1. Gene lists for analysis
Genes (89): ACP5, ANOS1, AQP9, ATP13A2, ATXN7L1, AVPR1B, CA2, CAPG, CCNA1, CCR5, CD2, CD4, CD52, CD6, CDK5, CHIT1, CHN1, COL1A1, COL5A1, COL8A1, CREB3L1, CRYGB, CSF3R, CYP2C8, DCSTAMP, DLGAP5, DOCK10, DTYMK, EVC, FANCF, FLRT2, FMO1, FZD8, G6PC1, GAL3ST4, GCHFR, GP1BB, H2BC13, HBG1, HLA-DMB, IFI30, IGK, ITGA4, JCHAIN, KCNC1, KDELR3, KIF15, KIF18A, KIF20A, KLK7, LIN7A, LOXL1, LRRC15, LY9, MCM10, MFAP2, MMP13, MMP17, MMP9, MXRA5, NID2, NPPC, NREP, NUDT11, OLR1, PLXNC1, PSPH, RAB38, RAD51AP1, ROR2, S100A8, SARDH, SCGB1D1, SCNN1A, SCRG1, SERPINH1, SGCD, SLC18A2, SLC2A6, SNCAIP, THY1, TLR7, TNFSF11, TOP2A, TRIM58, XYLT2, ZBTB6, ZNF423, ZNF428

Column: 13018_2023_4384_MOESM1_ESM.xlsx-Sheet1-Unnamed_14
Caption: We first merged the synovial tissue microarray datasets, GSE55235 (**1**)  Additional file 1. Table 1. Gene lists for analysis
Genes (47): ABCA12, ACSM2A, ADH1B, ADH1C, APOD, APOF, ARC, ASTN1, BMP5, C6, CHST7, CYP4B1, DUSP4, EDN1, EIF5A, ELL2, GRIN2C, GTPBP10, HCAR3, HPR, IRS2, KCNA5, KLF13, KLF9, KLHL21, KLHL29, LEP, LHX2, LPA, MAOA, MTHFD2, MYH7B, RAPSN, SFRP5, SLC13A1, SLC16A7, SLC19A2, SLC35F5, SLC9A7, SORBS1, SULT1E1, TAF13, TIMP4, UBE2O, USP53, ZBTB16, ZNF639
